Paper: PMC9506284
Source: Rummagene, which extracts columns of genes from supplementary tables. Genes are given as human symbols even where the study used another organism, and not in the table's order.

Column: ijms-23-10529.nxml--Leukemic_Blast_Cell_Antigenic_Marker
Caption: identify candidate antigens that allow the distinction of normal and leukemic blast cells. In **Table 2**  Leukemic blast cell markers, the percentages of patients that the markers are expressed in, and expression of these markers in normal blast cellsCD2CD7CD11bCD19CD22CD25CD33CD44CD45RACD47CD56CD96CD99CD123CD135 (FLT3)CD157CD244CD366 (TIM-3)CLL-1IL1RAPMPONANOGOCT4SOX2SSEA1SSEA3
Genes (19): CD33, CD7, NANOG, CD244, CD47, IL3RA, CD2, POU5F1, CD99, BST1, CD44, CD22, CD19, CD96, NCAM1, SOX2, IL1RAP, CLEC12A, MPO
